Paper: PMC9618809
Source: Rummagene, which extracts columns of genes from supplementary tables. Genes are given as human symbols even where the study used another organism, and not in the table's order.

Column: fimmu-13-1008072.nxml--ISGs
Caption: the CNS, as well as the expression characteristics of ISGs in neurological diseases ( **Table 1**)  ISGs expression in antiviral infections, neuronal localization and neurological diseasesISG15MX2ViperinCH25HIFITM3OAS2latent RNase (RNase L)PKRIFIT1GBP5IFIT2Ifi27l2aIFP35IFI27IFIT3
Genes (12): CH25H, EIF2AK2, GBP5, IFI27, IFI35, IFIT1, IFIT2, IFIT3, IFITM3, ISG15, MX2, OAS2
